Paper: PMC7327519
Gene lists read by software from the paper's tables and supplementary files (Rummagene). Names were converted to human gene symbols, whatever the organism studied; row order is not kept.

Column: mmc1.docx-2-cytokine; mmc1.docx-3-cytokine; mmc1.docx-6-Unnamed_0
Genes (11): CRP, IFNA1, IL10, IL13, IL18, IL2, IL3, IL4, IL5, IL6, IL7

Column: mmc1.docx-4-Parameter
Genes (13): CRP, CXCL8, IL10, IL13, IL18, IL2, IL2RA, IL3, IL4, IL5, IL6, IL6R, IL7
